Paper: PMC6995218 (part 1 of 2)
Source: Rummagene, which extracts columns of genes from supplementary tables. Genes are given as human symbols even where the study used another organism, and not in the table's order.

Column: 12864_2020_6525_MOESM5_ESM.xlsx-Transcription_Factors_17_AR-DEG-Upstream_Regulator
Caption: Additional file **5**  Additional file 5: Over-represented canonical and functional pathways identified by IPA in the D2FAST48h vs D3REFED24h contrast. A Microsoft Excel file containing eight worksheets of AR-DEGs (FDR adjusted P ≤ 0.05) mapped by IPA to over-represented canonical and functional pathways. Each worksheet provides the gene symbol, Entrez gene name, log2 ratio, cellular location and type of gene
Genes (16): SERTAD2, FOXM1, CCNA2, TFAM, SMARCB1, FLI1, FOXO1, E2F1, NR3C1, JUN, NFE2L2, CBX3, PHOX2B, TOB1, CTNNB1, EPAS1

Column: 12864_2020_6525_MOESM5_ESM.xlsx-Protein_Ubiquit_37_AR-DEGs-Symbol
Genes (37): USP10, PSMA7, DNAJC18, PSMD3, PSMA6, PSMD12, USP1, PSMD6, PSMA3, DNAJC9, PSMD7, HSPA4L, PSMC1, PSMC6, PSMC3, HSPA4, PSMB4, SKP2, PSMB3, DNAJC15, DNAJC12, UBE2N, ANAPC2, PSMA1, CDC20, DNAJC16, UBE2I, USP14, RBX1, HSCB, HSPA8, HSP90AB1, PSMB2, UCHL1, PSMD14, PSMA5, DNAJC3

Column: 12864_2020_6525_MOESM5_ESM.xlsx-NRF2-med_Oxidative_Stress_33AR-Symbol
Genes (33): RBX1, GSTA2, DNAJC9, CCT7, DNAJC3, DNAJA4, NQO2, MGST3, FKBP5, SOD2, DNAJC18, MAP2K3, MAFF, DNAJC16, AKR1A1, MAPK9, ERP29, HERPUD1, MGST1, UBE2K, DNAJC15, HMOX1, JUN, NFE2L2, MAP2K2, GSTK1, FTH1, GSTO1, USP14, HRAS, AKR7A2, CBR1, ACTG1

Column: 12864_2020_6525_MOESM5_ESM.xlsx-Fatty_Acid_metab_29_AR-DEGs-Symbol
Genes (27): CYP2D6, ACAT1, ACAD11, AKR1D1, ACSL1, ECI2, AUH, CYP51A1, IVD, CYP4A22, SLC27A1, ACADSB, ACAT2, ACAA1, ECHS1, ACAA2, ACOX1, ACOX2, AKR1A1, ADHFE1, ACADL, GCDH, ADH5, ALDH7A1, EHHADH, HADHB, CYP3A7

Column: 12864_2020_6525_MOESM5_ESM.xlsx-Acute_Phase_Response_24_AR-DEGs-Symbol
Genes (24): ITIH3, SOD2, PLG, MAP2K3, C1S, MTOR, AHSG, IL6ST, JUN, FGA, AMBP, MAP2K2, HMOX2, IL1RAP, HMOX1, HRAS, VWF, F2, MBL2, MAPK9, C3, IL1R1, NR3C1, ALB

Column: 12864_2020_6525_MOESM5_ESM.xlsx-PPARA-RXRA_Act_19_AR-DEGs-Symbol
Genes (18): ACVR2B, IL1RAP, IL33R, MAP2K3, ACOX1, ACADL, AIP, MAP2K2, ACAA1, ADIPOR2, JUN, IL1R1, HSP90AB1, SLC27A1, CAND1, ADCY5, LPL, HRAS

Column: 12864_2020_6525_MOESM5_ESM.xlsx-LXR-RXR_Act__18_AR-DEGs-Symbol
Genes (18): FGA, ALB, PCYOX1, ABCG5, LPL, GC, IL1RAP, SCD, AHSG, CYP51A1, VTN, IL1R1, CETP, HMGCR, IL33R, C3, ECHS1, AMBP

Column: 12864_2020_6525_MOESM5_ESM.xlsx-FA_beta-oxidation_12_AR-DEGs-Symbol
Genes (12): ACAA1, AUH, SLC27A1, ACSL1, EHHADH, ACSBG2, ACAA2, IVD, ECHS1, ECI2, HADHB, SCP2

Column: 12864_2020_6525_MOESM5_ESM.xlsx-Coagulation_System_8_AR-DEGs-Symbol
Genes (8): F11, PLG, PROC, F2, SERPINC1, VWF, F9, FGA

Column: 12864_2020_6525_MOESM10_ESM.xlsx-Primers_qRT-PCR_Assay-Unnamed_2
Caption: An aliquot of each total RNA sample from the 50 liver samples (**10**)  Additional file 10: Information on primers used for qRT-PCR verification of differential gene expression. A Microsoft Excel file containing a single worksheet “Primers qRT-PCR Assay”. This table provides information on the design of qRT-PCR primers for 20 chicken genes. The Roslin Institute Gallus gallus (RIGG) oligo ID number, NCBI Entrez Gene ID, gene symbol, gene description, and the 5′-3′ sequence for forward and reverse primers used for qRT-PCR analysis are provided. Although four “invariant genes” were included, only two genes were acceptable by qBase software for use in normalization of qRT-PCR expression levels
Genes (19): SREBF2, AGO1, COX7A2L, ME1, LPIN2, FASN, FAT1, LDHB, SCD, UPP2, PANK1, ALDOB, ACLY, PPARG, INSIG1, IL15, PPARA, RPL14, GAPDH

Column: 12864_2020_6525_MOESM3_ESM.xlsx-D1FED24h_vs_D1FAST24h_259_AR-DE-Symbol
Caption: and down-regulated AR-DEGs for seven contrasts are presented in a stacked bar graph (Fig. **3**)  Additional file 3: Lists of DEGs from five meaningful pairwise contrasts of fasting and refeeding conditions. A Microsoft Excel file containing five worksheets of AR-DEGs (FDR adjusted P ≤ 0.05) identified from pairwise contrasts. Each worksheet provides a list of AR-DEGs identified by pairwise treatment contrasts including the gene symbol, Entrez gene name, log2 expression ratio, and gene/protein ID number
Genes (249): SESN1, CCT5, SLC7A3, SCD, KYNU, TBCA, IDO2, CCT8, PPP1R3C, MSMO1, SLC35H1, DDX21, C1orf116, NUP58, NCALD, ERG28, ARSL, GGACT, PLIN2, ACOX1, NMRK1, ATF4, YARS1, PAH, CTNNB1, CYP51A1, METTL23, PGK1, TINAG, FGF19, GPT2, DEK, FAH, BKGD, BPNT1, TRNT1, TLNRD1, ANKH, PDK4, RAB6A, TNFSF10, PPP1CB, AIMP2, COMT, GRAMD1B, RAN, GNB1, QNG1, TMT1A, EHHADH, DMAC2L, PSMC6, MAPK6, HNRNPH3, TMEM120A, ADIPOR2, LPCAT3, PAPSS2, SRSF5, DNAJC12, NAT1, TYMS, UTP25, HADHB, UBE2K, CAST, NADSYN1, TFPI, PRPS2, COQ10B, PSMD6, SERTAD2, EIF4EBP1, ODC1, DIO2, SLC18B1, GMNN, RASD1, DHCR24, NDFIP2, BNIP3, L3HYPDH, NSDHL, HOOK1, PSMA7, KMO, AP3S2, RRAD, YWHAH, ACMSD, DYNC1LI1, HAO2, MRAS, RAB1A, CYB5A, YWHAE, ARPC2, SLC16A2, HSP90AB1, SPCS3, IP6K2, TIMCC, LHPP, MEIOB, GTF3A, MCEE, AMD1, CETP, PDHA1, LRRD1, PSAT1, PHYHD1, PCMTD1, ELOVL6, PYCR2, RHBDD1, TDO2, KDELR2, EIF1, VSNL1, JUN, NABP1, FBH1, DKC1, CTSO, HMGCS1, UBE2I, HYKK, PSMD7, ASF1A, LYAR, PGM1, CYP3A4, LSS, FADS2, TAT, LHFPL5, RBBP4, FKBP5, UROC1, CEPT1, CREB3L3, NUP50, MCCC1, TPST2, NEFH, TRABD, ACAA1, HAL, RPL13, DYNLT1, HMGCL, SKAP2, EPHB2, ACO1, DUSP3, HSPA5, FTCD, ATIC, FAAH, HMOX2, SIRT3, RIF1, GPI, CIDEA, CYP4A22, AACS, HAAO, CCT6A, NUB1, PRORP, METAP2, INSIG1, PROZ, ACSBG2, SEPTIN8, HSD17B7, GFI1B, CXXC5, AZIN1, SIGIRR, PCNA, MXD4, PUM3, NUS1, CTH, ELOVL5, SLC25A29, PWP1, PSMA5, SELENOS, PSMB2, ECI2, IDH1, SKP2, BRI3BP, MAP2, UPP2, RNF8, RPA3, ADSL, CCT4, SYDE2, UCK2, CMPK1, SLC16A5, PPFIBP1, LY6E, CD151, HIPK2, NOP58, RSU1, LDHB, CYP3A7, GJA1, PECR, SIRT5, KRT222, KARS1, EPCAM, MAT1A, ACAD11, REEP6, NUBP2, FBF1, MPC1, STEAP2, IRF8, LPIN2, RRM2, CBR1, VMP1, MOSPD1, PDCD4, PDK3, ME1, ACSL1, DGKQ, POPDC3, EGFR, AOPEP, ARHGEF26, IPO9, ARPC5, BATF3, BCL2L14, UHRF1, IGFBP2, HKDC1

Column: 12864_2020_6525_MOESM3_ESM.xlsx-D2FED48h_vs_D2FAST48h_968_AR-DE-Symbol
Genes (965): LPCAT3, PSMA3, FAXC, CADM1, MOCOS, COPS5, IGFBP2, GRIP2, GCDH, ELL, BLZF1, KPNA2, RNASEH2B, TINAG, MGLL, PLXNA4, HPGDS, OXSR1, IDH3A, SCRN1, ARSL, DNTTIP2, ALG14, PEX3, SH3KBP1, TSPAN13, SSR3, FAM53A, DHODH, COMMD1, BZW2, POMK, CUEDC2, WDR1, NUDT21, ENTPD2, YPEL5, LDHA, LAMP1, PTDSS1, OR8D4, CKB, HMGB2, ACAA2, GNG13, RAD51, EFCAB14, TMEM14C, RNF4, TM4SF4, APOA5, RETREG3, TMT1A, AGT, ARF1, RAB23, AIP, CLIC4, MOGAT1, RHOC, UCHL1, MRPS5, NDUFC2, SGK1, MPC1, BHMT, TADA2A, KCNA5, PSMD7, REXO2, NUSAP1, HNRNPA2B1, GPAT3, EGFR, AKR7A2, CCN1, TPI1, HERPUD1, GMPPB, CASP3, SEMA5A, DHX29, AKR1D1, UBE2I, VPS36, ELOVL2, MCEE, RPA2, GDI2, ZC3H14, GEMIN6, LOXL4, RWDD2B, PLEKHM2, KDELR2, CRY1, NR0B1, MAP2K3, HACD1, ZNG1A, CENPE, PKIG, RBX1, UGP2, LPGAT1, AP3D1, ACO2, RWDD1, NMRK1, FAH, COX4I1, MTFR2, THYN1, KLHL2, SERPINA1, RNF123, EIF4EBP1, GATAD1, PTP4A2, PSMD6, C5orf24, BLMH, ZNF639, ECI2, STMN1, YWHAB, WWOX, SMC2, LYSET, PAFAH1B1, LPL, LSS, HYI, PPP2CA, SLC25A25, PSMA1, SPC25, ELAVL1, CCNG2, FBP1, EIF4E, TYMS, AK2, TENT5A, NAV2, CRYBB3, COG5, RNF207, NEU4, CISH, TOP3A, OAZ1, FAAH, NRG4, STEAP3, RPF1, CCT8, WNK2, HEXA, USP14, NRSN1, ABCG5, TBPL1, CYB5B, REEP6, IL1R1, THOC7, S100Z, DHRS7, SNRPB2, CCDC82, DIO2, EIF3M, IDH1, ILRUN, SLC38A1, YIPF1, MIF, PGPEP1L, POMP, PGGT1B, STS, TLK1, KLHL7, FADS2, CCT4, ILF2, HSP90AB1, ADCY5, NCBP2, ACTR2, HIPK2, C9orf78, PCYT1A, CENPM, PHYHD1, METAP2, TNNC1, MGST3, ANXA13, EIF5B, GUK1, POC1B, KARS1, NDUFS4, DHCR7, GC, CTH, SDC2, TBC1D15, ERG28, CARHSP1, SAR1B, RHOA, REEP5, ELOVL7, SKIC8, SLC25A29, LYN, CDKN3, HSD17B7, NDE1, HHLA2, LRRC31, BCAP29, ACSS3, VMP1, TAPT1, STK36, HNRNPLL, ANGPTL2, GCH1, ANGEL2, AIMP2, C8B, GSTZ1, SIRT3, ZFHX3, SERPINC1, ALB, ACOX2, PROZ, FAM184A, TLNRD1, VKORC1L1, NDUFB3, SLC7A3, PTPN12, ADH5, LRRC59, CDYL2, SLC41A3, FAM20A, ACSM3, CENPF, UBAC1, HAL, TMC7, AACS, DNAJC1, WRAP73, PALMD, DYNLT1, SEC13, PUS3, CAST, TPX2, NDUFB10, MGST1, CFAP410, HIKESHI, DCK, SLC2A3, POPDC3, IPO9, GSTO1, WDR5, RACGAP1, TUBB3, PTER, PPA1, ETF1, TOB1, DMAC2L, SRI, PSMD12, NKAIN4, TC2N, IMMP2L, HPD, SLC22A23, NSA2, RSU1, IARS1, RBM18, SRSF5, PACSIN3, ERH, TRHDE, NDUFA10, TDG, SNU13, PAFAH1B2, SLC16A5, TNFAIP1, COPS3, DAD1, CDCA7L, BCL2L1, C1orf116, GSTK1, SCCPDH, ACOX1, PBK, ANAPC16, GATM, CMPK1, ACAT2, P4HTM, ADSL, SIRT5, HSBP1, IP6K2, BPNT1, MST1, COPS4, IFT80, TPST2, YIPF5, WDR12, FAM174A, CCND2, TAF1A, NUB1, ODR4, GFI1B, DPM1, MAP2K2, NUP43, CLPX, CRTAP, ZDHHC13, HDDC2, DNM1, SCARB1, UVRAG, CCT5, HBZ, SETD3, PPP2R2C, MAD2L1, RUMY1, BRINP1, CENPQ, EDF1, TOP2A, BPHL, RRM2, LMBRD2, SRP68, MTAP, PNRC2, MAP2, TTK, MAN1A1, MIS12, CDC16, VWF, BBS2, SPINK5, AMBP, CETP, OSBPL10, NUBPL, NFS1, UBXN4, FABP7, NUP50, ACADL, ACAA1, BKGD, DCAF13, AKR1A1, VAV2, CCT6A, KRT222, ZWILCH, CCDC59, CYP4A22, PDSS1, ARHGAP22, F2, PSMB4, AURKA, SYT4, MRPL22, MMS19, TTR, SLC71A1, RDH12, DECR1, ACSBG2, ATP1B3, UBE2J1, EDC3, SLC25A4, RAB18, P4HB, MRS2, SLC2A12, LANCL2, MYL4, TNIP1, BDH1, PRKAA1, HMOX2, SSPN, ILKAP, NCALD, F9, AZIN1, PRDX6, CNTN3, STEAP2, IGFBP1, PSME3, MFSD2A, PELI1, SYPL1, GOLT1B, PBLD, TUSC3, COMMD10, RASSF2, NHS, PRPS2, ADHFE1, MYBL2, ALDH18A1, PCBD2, CRHR2, NF2, GTF2E2, TERF1, SERTAD2, TBCA, HINT1, RYR3, GABPB1, FBXO6, KYNU, JMJD1C, ARPC5, TOR1B, RAD1, ATP5F1C, TK1, ACO1, ZMYM2, ISCA2, PPP3R1, SLC3A1, EEF2, KIAA0319L, UFM1, ASF1A, SGTA, SESN1, PRSS57, MAGOH, NDUFA11, MAD2L1BP, GPN3, GSTA2, PSMC3, GIGYF2, SETD9, MYO1C, CENPH, VTN, SELENOI, SLBP, ZNF207, BLM, C6orf62, PACS2, CCNA2, MED9, ZFYVE27, ACAD11, CYP3A7, NT5C2, DPP4, CCDC51, S100A11, NAT1, PAPSS2, RAB3GAP1, CDC45, EIF3L, FITM2, TACC3, CHLSN, AZI2, ACBD5, NOL10, RIMOC1, TBX22, NUP37, CTNNB1, FGGY, PDCD2L, RIOK3, GCNT2, ACTR6, AIF1L, IQCJ-SCHIP1, RABGAP1L, CCT2, SMC4, HTR4, RAB20, GLT8D1, DLAT, TRNT1, VDAC3, SRGAP3, COPB2, EREG, MTRFR, PNRC1, SNX5, HIBCH, AUH, FUT8, RAB11A, AADAT, GGACT, BARD1, SLC9A5, DUSP14, SLC25A33, FBXO48, ZNF410, UQCC1, MMGT1, NIBAN2, CLDN1, TIMCC, ATIC, GNG4, CYP51A1, ESD, NME7, RARRES2, ACSL1, UBE2T, ANXA7, PGK1, SRR, EHBP1, COA7, CYB5A, H2BC17, PSMD14, MBP, MLEC, CRLS1, TEN1, BRI3BP, HMGCS1, ACTG1, WDCP, ROMO1, CHTF18, FAM20C, CACYBP, IFT54, SLC1A6, FMN2, ENOPH1, AGTRAP, RALA, SLC13A3, MRPL19, FBH1, RAB6A, CHMP1A, PCNA, CENPK, TSPAN9, CRK, RHOB, RNF8, NEK2, SMYD2, BUB3, MRPL38, ACADSB, ECHS1, MRPS31, HAT1, COQ9, DEPDC1, CDK1, DNAJC12, KMO, UHMK1, FZD4, IGFBP7, NUBP2, PSMA7, VPS33B, LPIN2, TSHZ3, CDV3, PLIN2, VSNL1, NUBP1, HSPA4L, GCNT7, DDT, PRELID3A, GATD1, FERRY3, SCD, COMT, PPP1CB, POP4, GLDC, CNOT2, C5orf15, TMEM53, PECR, POLB, PRORP, ACTR3, CTSA, TFB1M, MRPS18A, EZH2, EGF, PSMC1, COPE, FAM222A, PGM1, ADAT2, EIF1AY, GPI, EIF4A3, FST, CLYBL, CYP2D6, PHF6, AP3S1, GNAI3, F11, EPB41L4B, MFSD12, TAT, ODC1, MTTP, ZNF383, RETSAT, C11orf96, CENPV, PXDC1, ELOVL5, MAPK6, TMEM120A, RABEPK, MIMS2, TFDP1, BAK1, REPS2, PSMA5, LRSAM1, PAH, TLR5, CD151, EGLN3, IL1RAP, PCMTD1, PREP, PCYOX1, ATP5PB, RAB5A, RBBP4, CDC37L1, TRPV2, FCF1, VSIG10, DHCR24, TUBA1A, NR3C1, HAUS1, NR3C2, LGALS2, CCDC66, ABCD2, LSM8, ZBTB25, UBE2D3, KRT19, NT5DC2, GNG10, B9D1, ALAS1, VBP1, YARS1, NSDHL, KPNA4, CAPZA1, DPYD, RAB1A, SRM, NEU2, ANAPC2, SELENOS, IDO2, CIDEA, ALDH9A1, PSMC6, PXMP4, RPAIN, TLCD1, MRPS35, ITM2B, PPFIBP1, ZCCHC7, B4GALT4, TPCN2, LGMN, OSBPL6, NUP42, AP3S2, DCUN1D5, UROC1, ACOT12, CTSV, CNNM1, ETFA, YWHAE, SNRPN, FKBP5, CDCA3, PRR11, VDAC2, INCENP, SKP2, ANGPTL3, HYLS1, RP2, JMY, UGT2A3, EYA3, JUN, COX5A, ANTKMT, RANBP1, PPM1A, MATCAP1, ACLY, ASCC1, ACADS, NDUFS3, ATL2, ITFG1, MRPL51, UBXN2A, KCNC4, PLG, CDKN2C, SRSF3, PSMB2, CNN3, NDC1, PKP4, NUTF2, RPL22L1, SIGIRR, GRAMD1B, INIP, GDE1, SNRPA1, FDX1, FTCD, RILP, BATF3, TIMP3, CMTR1, CD82, HEMK1, WDR77, IDH3B, EPHB2, TMPRSS12, PROK2, AIDA, TACR3, DNAJC15, OMA1, ACBD7, LARS2, GLIPR2, KRT7, METTL23, TCEANC, PEX11G, PROC, GPT2, UHRF1, PIGB, IL22RA1, DTD2, NEFH, SEPTIN7, GPAT4, TPM1, SLC8B1, SRP14, MMAA, MDH1, ABCB4, TM2D2, CINP, ACOT11, SF3A1, GMNN, CREB3L3, DNAJC16, SLC25A6, PLK1, GPRC5A, HSCB, ACAT1, TCEANC2, TSPAN8, APMAP, PDHA1, FMO4, NIPSNAP1, DNAJC3, UPP2, UBE2N, JPT1, KAT2B, ANGPTL4, XPR1, IMPA1, FTH1, OTOP2, ABRACL, GARNL3, INTS13, PUM3, HAO2, GTF2F2, RAC1, GJA1, POGLUT2, RHPN2, HAAO, PTGES3, GK5, YWHAH, CEPT1, ZSWIM7, DYNC1LI1, GJB1, EPCAM, EIF3D, BZW1, ASMTL, NDRG1, TTLL10, NUS1, IRF8, QNG1, MRPL27, ME1, ACSF2, GPRC5C, PARN, SEPTIN8, LDHB, SOAT1, PTRH2, COQ10B, MAPKAPK2, CXXC5, BNIP3, CBR1, HMGCR, VEZT, IGDCC3, SKA3, INSIG1, SMARCB1, SKAP2, ANKH, HADHB, HIBADH, EIF2A, HMGB1, SLC16A2, ENTPD4, CDC20, CYP3A4, DNAJC8, LGALS1, EIF2S2, CHCHD4, RPL7L1, PSMB3, CSTF1, CCDC28A, SLC35H1, MOB1B, SOD2, LGALSL, SPSB3, GNB1, PCYT2, PCCB, CKS2, NMT2, HKDC1, ATP6V1G1, UBE2K, ELOVL6, SIL1, CDR2, ALDH7A1, EHHADH, DDR2, CCNB2, HRAS, PDCD4, MSMO1, FANCC, MTHFD1, DCDC2, MASP2, ARPC2, AMD1, MBL2, MARCHF3, TSEN15, MYO1B, KIF18A, HMGN3, HSD11B2, ATP6V1B2, LDHD, GPSM2, BSG, HEXD, BTBD1, DECR2, SNRPD1, TNFSF10, RAN, PSMA6, ALDOB

Column: 12864_2020_6525_MOESM3_ESM.xlsx-D2FAST48h_vs_D2REFED4h_641_AR-D-Symbol
Genes (635): TIPRL, RRP12, LSM10, GOLGA7, CCT7, DUSP4, NPL, LRRD1, NABP1, PKP4, LOXL4, PA2G4, TPPP2, ECI2, TFAM, NOL6, FBXW8, BPNT2, DHODH, SLC25A29, FKBP5, HMOX1, DHRS7, SNU13, MCM5, HDDC2, SLC7A3, POMK, TBC1D15, BZW1, SMC4, LRRC59, FMO4, SLC25A33, BRIX1, LGALSL, SMIM20, SDE2, IGFBP2, ABCB4, EIF5B, FST, LDHD, PCBD2, MSMO1, NOP2, KLHL2, ACTR6, ACSL5, MAT1A, KLF6, TK1, CCT4, PDK3, CCND1, RAD51, RHOC, SYDE2, ACSBG2, EREG, FCF1, SLC25A20, CEP78, NEU2, CHLSN, SSR1, FBF1, RIOK2, ATP5PB, SUPV3L1, KIF20A, IL33R, PSMG2, TXNL4B, HSPA8, LPCAT3, FBXO8, HNRNPA2B1, RNF20, IGFBP7, FBXO48, SIL1, ZHX1, NUBP1, ZFAND2A, RAMP3, F11, DOLK, PAQR5, SLC35H1, RAN, E2F1, C10orf88, F2RL1, ZNG1A, SRPK2, MEMO1, PTBP1, KBTBD2, DDX21, NR3C2, EFHC1, SPG21, VMA12, AGTRAP, NUDT9, RPL21, FERRY3, TM2D2, BCL2L1, OTUD3, KDELR2, DPYD, NDRG1, RAD21, PARL, GATAD1, TAX1BP3, RRM2, DPM1, TXNDC11, ACSL1, RPLP1, SURF6, TMEM229B, HAL, GMPPB, CDV3, SRF, TFB1M, ABCG8, ELF3, FLNB, NUTF2, ATIC, GCNT7, ZNF383, CRELD2, SINHCAF, GGACT, USP10, CDR2, NOL7, HMGCR, SIVA1, GLUL, SMARCB1, SPCS3, TRAF3IP2, TBPL1, SETD9, OSGIN1, HYOU1, EIF4A3, COMT, TCP1, SEC11C, FAM20C, PNRC1, PDCD4, MRPL37, NOM1, TUBB3, UGP2, SLC18B1, ARID5B, SIGIRR, RRP9, AREG, GDE1, ADH5, CISH, PRELID3A, CCT8, KXD1, RAB6A, SCCPDH, UBAC1, FAM20B, SGK1, SIRT6, ACAA1, HMOX2, SNX10, WAPL, SRSF3, SLC2A12, SLC22A13, WDR77, DDX20, TRNT1, MIMS1, LRRC31, TIMCC, BARD1, HSP90B1, PSMD6, PSMA7, AIDA, ZC3H14, VMP1, CCDC167, AKAP9, GATM, ACOX1, ACTG1, FZD4, ACLY, RSU1, METTL23, TRAF7, FBH1, RPF1, AP3S2, NUP43, PSMD3, MST1, DNAJC8, TBCE, KMO, MSTO1, INSIG1, HYKK, KYNU, ITPA, PRPS2, RHPN2, SNRPN, ZWILCH, EIF2S2, HNRNPH3, ADAT2, TLR5, NFE2L2, BRI3BP, ARSL, ESD, RASD1, SH3KBP1, CCT2, NR0B1, TDO2, MAPK6, TMEM214, EIF3H, DNAJC18, UCK2, POLR1E, USP14, PPARD, ODC1, MDH1, THAP4, RPL7L1, ANKLE2, FADS2, CBR1, CHAF1B, MRPL40, AACS, HDIP1, MAP1LC3B, GNL3, NOP16, CFAP298, PSMC1, PGPEP1L, BLMH, GPI, PIP5K1A, ZSWIM7, PPFIBP1, NCALD, PPP2R2A, CCNE1, ITM2B, BBOX1, PXK, BCL2L14, PCMTD1, MBTD1, COMMD1, PDE12, LONRF3, COMMD5, NUP62, CEPT1, RAB1A, WDR12, HPF1, USP36, CTDSPL, RANBP1, KARS1, MRPS18A, RETSAT, CREB3L3, ACO1, BLM, HOOK1, SELENOS, ERG28, NKRF, COX5A, RARS1, MRPL22, ISCA2, PRMT7, EPHB2, CENPV, SESN1, TFDP1, PITPNB, ARPC2, KDM8, PSMA5, CREB5, PGGT1B, C11orf96, ZNF593, HAT1, ATL2, FABP7, SRP68, HNRNPDL, YIPF5, MCEE, MYBL2, BMP2K, EXOSC3, YARS1, PUS3, SMIM8, TLNRD1, TMPRSS12, PUM3, AZIN1, DKC1, SIRT1, TOB1, MXD4, PTP4A3, CYP4V2, RPA2, EPCAM, CD151, CCDC134, SKIC8, CUTC, ILKAP, RDH12, ESF1, NIT1, IP6K2, RNF8, NUBPL, NUP50, THAP12, ABCG5, WDR36, TAT, HSD17B7, ADSL, CCT5, BNIP3, CETP, ELOVL5, DYNLT1, CENPK, FTCD, DYNC1LI1, NRG4, LYAR, ACOT12, PWP1, CYP51A1, TMEM120A, SNRPB2, CCDC82, PRELID3B, ANGEL2, TC2N, MPI, NT5C2, CCDC59, SAT1, POPDC3, ELOVL6, GTF3A, RWDD2B, DCLRE1B, GKAP1, HADHB, NUBP2, FITM2, DHCR24, JUN, TPST2, STEAP3, ADHFE1, CACYBP, SLC41A3, MTRFR, YWHAH, NSDHL, PTDSS1, TPM1, PSMD12, TFG, MANF, POP4, IDO2, SKP2, EMG1, DMAC2L, CCT6A, HSP90AB1, SLC2A11, HKDC1, SLBP, METAP2, PYCR2, ST14, SNRPD1, SIRT5, BPHL, MRPS5, PRRG1, TAPT1, LPL, ETF1, CTPS1, PROZ, COPS5, DBF4, LSS, COPS3, GEMIN6, KANK3, VSNL1, NSMF, SLC35B1, ADCY5, GRAMD1B, PTP4A2, CLDN1, ABCG2, COA7, DUSP3, INTS13, HSPA5, UBE2D3, GPR180, EIF2A, MCM2, RBM18, PPA1, SRSF5, DNAJC12, GJA1, RRP15, LETM2, NR3C1, CAND1, ORAI2, PRKAB1, DHCR7, ELOVL1, GABARAPL2, HSPA4L, RAD9B, POLB, AMD1, PSIP1, NCBP2, LHPP, NCOA4, TM4SF4, DIO2, GDI2, RAC1, RORA, DNAJC9, FDX1, NUP160, KCTD14, PECR, MAP2, TNFSF10, MRGBP, F9, CDK19, WDR5, ORC5, LDHB, EIF4EBP1, PLPP6, ELOVL2, SRP14, TYMS, RPAP1, LPIN2, ACAD11, CDCA7L, CSTF1, ZBTB25, POLR1F, RPA3, SIRT3, PSMD7, SAR1B, ARRDC2, STS, NUP37, CMSS1, PDHA1, MBP, RIF1, PCNA, TMEM234, SRM, RMC1, AP1S3, NOPCHAP1, METAP1, TMT1A, MALL, YWHAE, POLR1C, RAP1GDS1, EHHADH, TBCA, TIMP3, NSA2, EIF3M, RBBP4, SLC16A2, BATF3, PGM1, PGK1, BRMS1L, G3BP1, TACR3, NDUFB6, PSMG3, SLC25A25, NSUN5, ANKH, PIGM, SKAP2, UPP2, CIDEA, UFM1, SFXN5, RBM45, ANGPTL3, CEP20, PTPRR, PID1, EIF3J, ACOT11, MRPL38, YPEL1, ZNF217, MID2, DDX27, UGT2A3, TEN1, CAST, NPM3, RABGAP1L, CYP4A22, NOP58, LYN, MDN1, TNFRSF21, PHGDH, HSD11B2, NKX6-2, EIF3F, ME1, PLIN2, PMEPA1, ZNHIT6, RXYLT1, USP4, SLC29A1, PNRC2, UVRAG, VPS26A, QNG1, SLC39A6, ACAT2, DUSP14, MFSD2A, ANAPC16, CSE1L, SPTSSB, PSMC6, DLAT, SSRP1, PSMD14, HIPK2, UBE2K, UBE3D, COQ10B, GTF2E2, MAGOH, PRMT3, GATD1, PSPC1, SLC16A5, C1orf116, SLC25A3, PEX11G, ATF3, TBL1XR1, TDG, MRAS, MGLL, IRF8, TCP11L2, SEL1L, PACSIN3, NUS1, COPE, ATAD3A, PPP1R3C, SGSM3, NUDT21, GMNN, YPEL5, ADIPOR2, AIMP2, COL10A1

Column: 12864_2020_6525_MOESM3_ESM.xlsx-D2FAST48h_vs_D3REFED24h_1198_AR-Symbol
Genes (1196): SSRP1, MAGOH, GMPPB, IQCJ-SCHIP1, MIF, MYBL2, KIF20A, BZW1, VMP1, USP10, ZNHIT6, BCL2L14, DBF4, IMMT, UCK2, AARS1, RUMY1, NPL, GSTZ1, PSMD3, RAN, CSNK2A1, NUP160, TNNC1, IGFBP2, ZNF593, ETF1, TUSC3, ATIC, HAUS3, FAH, RAMP3, RBBP4, HIBCH, ANXA7, H2BC17, ATP1B3, ACBD5, EIF5B, KRT222, SOD2, ERG28, C1S, SAR1B, ENOPH1, FABP7, KLF3, C5orf15, ILKAP, HEATR5B, ACSS3, PTPRR, AZIN1, MSRB1, SLC38A7, SLC34A1, CTNNB1, DPYD, HPGDS, SDC2, CYP51A1, EYA3, RPP40, NDUFS3, YWHAE, C10orf88, HMGN3, CFAP410, AGTRAP, ILF2, MOCS3, RMDN3, TIMCC, GJB1, F9, PHPT1, METTL23, ORC4, DDX21, RAB1A, WDR77, CDR2, WWOX, AUH, BYSL, EIF3D, SPAG5, RO60, HSDL2, TBL1XR1, NEK2, TMC5, MTOR, NUP35, GRHPR, MGST3, SMIM20, SIGIRR, LSM3, GBA2, ALDH7A1, SMC2, UGT2A3, CCT4, PDIA4, GCH1, LRRC52, SIL1, ACBD7, MBP, CDT1, GEMIN4, IDS, PGK1, MGST1, CBX3, LRRC31, HYI, KIAA0319L, ACAA2, NHS, TSEN15, TPST2, EXD3, PALMD, YIPF1, SLC25A20, LIPG, MOCOS, LSM8, PGRMC1, TDG, RASSF2, MTRFR, PELI1, ATP6V1B2, GPR34, EGFR, CHCHD4, NMT2, KIF18A, PROK2, ACSM5, SMC4, C1orf116, CYP3A7, TCEANC2, PKP2, PYGL, SFXN5, HAUS1, MRPL1, KDELR2, CCDC15, C1QBP, ACTR2, FSBP, RRM1, TBC1D15, HMGB2, ACTR6, YPEL5, DGKH, SLC16A5, PECR, SPC25, FAM135B, DCXR, DYNC1LI1, CCN1, PXK, PGAM1, NUP42, EIF4A3, RWDD2B, SMARCD2, HSD17B7, BCL2L1, DGKG, RYR3, MRPL38, VPS51, TMT1A, LPL, PSAT1, CDK1, RPL22L1, EXO1, NUS1, CENPF, PPDPF, CINP, ZNF365, RDH12, PNRC2, SLC2A3, COX4I1, CCDC82, EPAS1, AOPEP, OR8D4, TIPE1, SEPTIN11, SLC9A5, VWF, BHMT, CDC45, JPT1, PPP2R2C, RNF126, NUP37, PTGES2, BPNT1, BPHL, AP3D1, DDR2, CAND1, PAQR5, FAM222A, TBCE, MC5R, UBE2N, LRRC23, UBAC1, TMEM41A, DHODH, HIBADH, PDCD5, SESN1, FANCC, ARB2A, STMN1, ITCH, RHAG, P4HTM, TPX2, ACOX1, RBM5, DHRS7, AURKA, ARHGAP22, YIPF5, PTER, COX5A, CENPK, KBTBD2, RNF128, LPCAT3, TADA2A, RAB6A, RRP15, IP6K2, DECR1, FAAP24, GTF2F2, BNIP3L, HEXA, DRD4, PLXNA1, DUSP10, RHPN2, FPGS, MGME1, MDH1, RNF4, CLIC4, TUBB3, ANKH, RAB20, B4GALT4, GPT2, AIMP2, DEK, ACLY, SRP68, PRPSAP1, HAL, MCFD2, IYD, KANK1, ABCD2, RILP, ADIPOR2, SCP2, PBK, PSMA6, JUN, HMOX1, RMI2, SLC25A4, VSNL1, RETSAT, HSP90AB1, RFC3, MRPL18, DLAT, UHMK1, PDHA1, C1QTNF7, CLDN1, BLMH, DTD2, MASP2, RAB11A, DNAJC9, TMEM33, CETP, BLZF1, ZNG1A, RBM7, RAD54B, DCTD, NSUN4, TRIP13, INIP, HMOX2, CYP3A4, GFI1B, RIMOC1, PRELP, POPDC3, CEP68, MOB1B, FGGY, MTAP, FASN, CCDC28A, HPF1, LPIN2, CTH, IQCB1, PDZD11, KYNU, LONRF3, SULT6B1, PTPN12, BNIP3, ACAA1, CNTN3, IDO2, GOLGA3, RWDD1, ADAMTS13, LYAR, NDRG1, EIF2B4, DNAJC3, TERF1, MTARC1, TFB1M, ITM2A, ACSF2, PDCD2L, JADE3, TRAIP, COLGALT2, FAM174A, RAB8A, ADH5, GART, BAK1, VPS33B, CREB5, TMPRSS12, HMGCR, CCDC66, WEE1, GNG13, TNR, MCEE, CENPE, PSMD12, TAT, FCF1, MAD2L1BP, COX19, PHF6, GSTA2, SSPN, SKAP2, ARPC2, INTS13, PPP1CB, PLXNA4, F11, ZBTB25, DNAJC12, MATCAP1, HERPUD1, QNG1, SLC27A1, SIRT3, SNRPN, PLK1, PRELID3A, EIF3I, CTSV, AACS, ASF1A, PSMC3, HSPA4, DEPDC1B, EPCAM, WDR12, NDC1, IGSF6, MIS18A, SEPTIN7, MIMS1, LSM7, EIF1B, DUSP14, CDC20, HACD1, CDH5, MBNL1, SFRP4, FTCD, FTH1, CSE1L, PXMP4, CD151, GPAT3, NDUFB6, DHCR7, PITPNB, HSD11B2, POLR1C, LPGAT1, SLC35F6, C6orf62, REPS2, RABGAP1L, NR3C2, AIDA, SMARCB1, MXD4, ACAD11, DERA, MRPL19, YPEL1, ATP5F1C, HRAS, SNRPA1, STEAP3, AMBP, DDX47, FKBP5, CSTF1, SPRY1, DUSP3, SLC7A3, TRNT1, IGFBP7, EDF1, KDM8, ELP4, CCT5, HAUS8, MAN1A1, USP14, ACAT2, CCNB2, EME1, GCDH, MBL2, G2E3, REEP5, SIVA1, MYCBP, NDUFA10, MPPED1, RPS6KB2, LYSET, TUBA1A, KRT7, TACR3, SRSF4, DBT, PUS1, RIOK3, MAP1LC3B, DBNDD1, IGDCC3, COPS3, PHOX2B, ALG6, PHF11, EIF4E, KIF25, SLC45A3, TDO2, GDE1, RAB23, HEXB, PSMA5, MAPK6, SNRPD1, HAAO, ENO2, PDCD2, ADSL, GGACT, GATD1, JMY, EHHADH, TPRA1, RRM2, CTSA, BUB3, VANGL2, HSPA8, CENPO, SLBP, PDK3, TMEM234, GPR142, ISCA2, UHRF1, PACS2, AK2, ERP29, NSDHL, GNB1, RMDN1, ARMC6, MCOLN2, RPS6KA1, FANCL, SGTA, POP4, LIPC, CHMP1A, ODC1, AKR1D1, PSMA3, COMT, HAT1, AMD1, RHOC, SERPINI1, CCT7, ZWILCH, LDHA, AIF1L, RHOA, KCNC4, GOLT1B, MAPKAPK2, TXNDC15, YWHAB, CMSS1, CYP4V2, SLC38A1, GPI, DNAJC15, SREBF2, C1orf52, MAP2K3, PCYT2, PPP3R1, CYB5B, LGALSL, ANXA5, RARRES2, PCBD2, SRSF3, ENTPD7, DYNC1I2, PEX3, ADCY5, RETREG3, CCDC59, SRI, GATA5, SLC22A23, METTL15, CENPH, ZNF383, GNG10, SLC8B1, LGALS2, IL33R, DNAJC18, PTDSS1, GEMIN6, CRHR2, SPRY4, ANGEL2, SNRPB2, NDUFB5, NOL7, UBE2T, SRGAP2, PGGT1B, HKDC1, GCNT2, CEPT1, MFSD2A, TENT5A, TET2, ENTPD2, NEFH, CENPM, ANGPTL3, PIGB, NAA30, HABP2, TM4SF4, SKIC8, CCR8, VASH2, MYOD1, PSMD14, TSPAN9, CYP2D6, CXXC5, NKAIN4, NR3C1, NAT1, ACO1, PSMA7, FST, EIF2A, L3HYPDH, KARS1, NR0B1, CDK10, SLC71A1, REXO2, CACNA1I, THAP4, SMARCAL1, MAP2K2, ZHX1, INTS12, CA6, GMNN, TTK, CYB5A, CHLSN, GLT8D1, PRXL2A, CLNS1A, BDH1, ACAT1, EIF3J, GLIPR2, TPI1, LIFR, MRPL27, TSR3, NFS1, MMS19, UBXN7, NUB1, FAM53A, TBX22, TTLL5, PSMB4, ASPSCR1, GRAMD1B, ETFA, GSTO1, SLC25A6, GTF2E2, ELOVL5, ECHS1, SGO1, TRAPPC6B, SMYD2, DNAJA4, HPD, ALDOB, EBNA1BP2, GNAI3, GC, CCNA2, SLC39A11, PRMT3, LDHB, KLHL2, TMEM87A, PIAS4, GARNL3, ABCC5, BRIX1, PRPF4, CDC25A, OIP5, SNX10, COQ10B, IMMP2L, PKP4, GABBR2, SYPL1, RIF1, PGS1, HEXD, FAAH, CYP4A22, LDB1, NCAM1, DDT, B4GALT7, FERRY3, MYEF2, HIPK2, BLM, BATF3, CNOT11, C8B, PSME3, SLC16A2, TLCD1, EIF4EBP1, NPEPPS, PPP2CA, NFU1, CHMP4B, TRIM33, NUCKS1, TK1, CUTC, CCT6A, SLC44A3, UQCC1, GAMT, FGF19, NDUFC2, EEF2KMT, ORAI2, AIP, RPSA, TLR5, PRR11, SRM, MOGAT1, DCSTAMP, VAV2, DCDC2, ARRDC2, NDUFB10, NDE1, NEU4, SELENOI, NUF2, PLEKHM2, PCYOX1, PKIG, HMGB1, ANAPC2, SAT1, SNU13, LYVE1, ADHFE1, DLGAP5, PROC, CBR1, PSMD6, NFE2L2, WDR5, WAPL, CHORDC1, COQ2, IVD, PRSS35, PSMB3, ANKLE2, GJA1, NOM1, SLC7A2, RACGAP1, CHAF1B, RBX1, SKA3, IFT54, THSD7B, SERTAD2, PLA2R1, DENND5A, CKS2, TACC3, UBE3D, PSMC3IP, DSCC1, HSPA4L, NUTF2, HSCB, FAM20C, EZH2, INTS15, ACMSD, TCP1, KXD1, ITM2B, RNF207, GSTK1, MIS12, IL13RA2, PSMC1, CISH, ME1, DPP4, CNN3, AKR1A1, COA7, MAT1A, DNAAF6, RP2, TMEM52B, MED9, NQO2, BCHE, CENPQ, VSIG10, IL1RAP, EHBP1, KIF11, EIF2S2, KIF24, THYN1, BRINP1, UBE2I, CIDEA, COMMD1, ANXA13, PAFAH1B1, ZSWIM7, GUSB, PDZK1, SURF6, RPL38, TLNRD1, TKT, RGS4, DCK, HMGN1, RAB4A, COPE, MSTO1, KMO, BSG, IMPA1, CDCA7L, C3, CACYBP, DEPDC1, CLYBL, MCM10, MRPS18A, MTFR2, HNRNPH3, NID2, DIO2, PEX11G, TFAM, SLC35E3, AFMID, FLI1, FBXO48, DEGS1, INO80C, UBE2K, RPA2, RFC2, ASB9, ERH, PHYHD1, IRF8, PTGES3L-AARSD1, PSMC6, ASCC1, KATNA1, PLIN2, PTGES3, RANBP1, WNT6, TMEM14C, C1orf159, ARPC5, SLC25A29, TIPRL, DCLK1, GUK1, NDUFA11, SNX14, GDI2, NIPSNAP2, FGA, ACADSB, UCHL1, SLC25A25, TMX2, CCDC137, TMC7, NUP50, MLEC, NUDT21, PAH, MPHOSPH9, SLC25A17, TINAG, ARSL, CFAP298, DNAJC16, PUS7L, UROC1, DERL1, MRPS5, FZD4, SCD, ACTG1, ACOT12, TOB1, LRATD1, STEAP2, SDR16C5, RNF8, METAP2, MAD2L1, SMARCA1, LRRD1, ODR4, ACACB, RSU1, ACO2, SCCPDH, HNRNPA2B1, TFG, CMPK1, ODF2, RAC1, FAM20A, SRSF5, ATL2, SH3KBP1, PPFIBP1, KLF10, OTOP2, APMAP, PRDX6, PDCD4, NUP43, RFC4, GCNT7, C11orf96, NABP1, RHOB, LRRC59, ALB, LSS, PTRH2, POC1B, GTF3A, TRPV2, POMP, SEPTIN8, KIF23, INSIG1, PRORP, COQ9, CAST, ARF1, TSHZ3, CNNM1, PCNA, NUSAP1, LGALS1, MMADHC, LGALS3, NDUFB3, BST1, TBCA, SERINC1, CNTN2, INCENP, FOXN1, TAPT1, PNRC1, DMAC2L, PRPS2, TLK1, CTBP1, SLC25A30, PXDC1, CHID1, DMGDH, ATP5PB, CRLS1, MST1, CTSS, ACOX2, ATP6V1G1, NAV2, MAFF, OSBPL10, GPRC5A, FMO4, ITIH3, BARD1, CADPS2, NT5DC2, PGM1, PYGB, DYNLT1, HMGCS1, NDUFA1, BRD3, ACADL, IDH1, VDAC2, ILRUN, SLC35H1, FADS2, NRSN1, PCCB, WDCP, NCAPD3, EREG, OMA1, MRPS31, TC2N, PLG, SERPINC1, UBN1, MAST4, HPCAL1, MTHFD1, ZC3H14, PAPSS2, CREB3L3, VKORC1L1, CLPX, INS, USP1, IPO9, TEN1, TOP3A, UPK3A, ZCCHC7, AQP1, DHCR24, FBN2, ACSL1, AHSG, ARMH3, ARVCF, SFPQ, FOXO1, GPRC5C, MAP2, B9D1, PDE12, F2, WRAP73, IDH3A, FXN, ORC5, UPP2, LDHD, RPA3, KAT2B, ACTR3, IL1R1, IL6ST, POMK, ELOVL6, PUM3, GPSM2, ATP6V1E1, SLX4IP, GBP2, KPNA4, AP3S2, PSMA1, ACSM3, ITFG1, SLC38A4, CDCA3, NCBP2, BORCS5, FBH1, MRPL22, YWHAH, PAFAH1B2, VTN, TNFRSF13B, PSMD7, ANAPC16, EPHA2, TMEM53, EPHB2, MAPK9, ACSBG2, CEP43, SELENOS, YARS1, CCT2, TBPL1, CD3E, MCM5, NUBP2, CARD10, HADHB, AKR7A2, MGLL, ZIC3, NRG4, OIT3, SNF8, ACVR2B, TEX10, DNASE2B, PPA1, SETD9, HDDC2, KPNA2, ABCB4, RPUSD4, TYMS, OLFML3, TCF21, CCDC92, RNF123, PPM1A, MIMS2, ZNF706, E2F1, NF2, MYO1B, MFSD12, TIMD4, AHRR, MRPL40, HAO2, TMX4, ALAS1, GATAD1, DUSP1, UBLCP1, SIRT5, TNFSF10, PARN, ECI2, CCT8, BRMS1L, PGPEP1L, RPS6KL1, OSGIN1, CENPV, NIPSNAP1, CYFIP1, HYLS1, PAK1IP1, ABCG5, MRPS35, RAD51, ELAVL1, CUEDC2, PROZ, SKP2, GNG4, PTP4A2, GLDC, ARL8A, GPR137C, ANXA2, NDUFA6, SLC25A33, HBZ, TMEM120A, PCMTD1, ELOVL1, AADAT, ESD, PSMB2, NMRK1, SRGAP3, POC5, LMLN, NUBP1, MAD2L2, AADAC, SERHL2, UGP2, MSMO1, ELOVL7, NCALD, MPC1, SLC6A20, NIT1, VPS35, NEU2, FOXM1, CDKN3
